Paper: PMC7610960
Gene lists read by software from the paper's tables and supplementary files (Rummagene). Names were converted to human gene symbols, whatever the organism studied; row order is not kept.

Column: EMS123217-supplement-Supplementary_Table.xlsx-S5-Gene
Caption: general immune response and cell activation genes (IL1B, CD83 & CCL3) (Figure 2d, e; **Supplementary Table 1**)
Genes (11): BIN1, CASS4, CD33, FAM131B, FERMT2, GIGYF2, PFDN1, PICALM, PILRA, SIGLEC11, TSPAN14
